Source: Rummagene, which extracts columns of genes from supplementary tables. Genes are given as human symbols even where the study used another organism, and not in the table's order.

Genes (12): CREBBP, FBN1, FLT4, GATA4, HIRA, KLF2, NOTCH1, NR2F2, PTPN11, SMAD5, SMARCC1, WDR26
Column: NIHMS1597372-supplement-1.xlsx-S4_coding_DNVs_in_CHD_genes-Unnamed_5
Caption: extra-cardiac anomalies; 452 with isolated heart malformations and unaffected parents enrolled by the PCGC (**Supplementary Table 1a**)

Genes (209): ABCC9, ABCD3, ACTB, ACVR2B, ADAMTS10, ADNP, ANKRD11, ARHGAP31, ARID1A, ARL13B, ARL6, ASXL1, ATIC, B3GALT6, BBS1, BBS10, BBS12, BBS2, BBS4, BBS5, BBS7, BBS9, BCOR, BRAF, CACNA1C, CBL, CCDC39, CCDC40, CD96, CDKN1C, CEP290, CEP41, CEP57, CFC1, CHD7, CHST3, CITED2, COL1A1, COL1A2, COL2A1, COL3A1, COL5A1, COL5A2, COX7B, CPLANE1, CREBBP, CRELD1, DDX11, DGCR2, DHCR7, DNAAF1, DNAAF19, DNAAF2, DNAAF3, DNAAF4, DNAH11, DNAH5, DNAI1, DNAI2, DNAL1, DOCK6, DYNC2H1, DYNC2I1, ECE1, EFTUD2, EHMT1, ELN, EOGT, ESCO2, EVC, EVC2, FBN1, FBN2, FGF8, FGFR1, FIG4, FKTN, FLNA, FOXC1, FOXC2, FTO, GATA4, GATA6, GDF1, GJA1, GLI3, GPC3, GPC6, HCCS, HOXA1, HRAS, IFT122, IFT140, IFT80, INVS, IRX5, JAG1, KANSL1, KAT6B, KIF7, KMT2A, KMT2D, KRAS, LBR, LEFTY2, LRP2, LTBP4, MAP2K1, MAP2K2, MED12, MED13L, MEGF8, MGP, MID1, MKKS, MKS1, MYH6, NEK1, NEK8, NF1, NIPBL, NKX2-5, NKX2-6, NME8, NODAL, NOTCH1, NOTCH2, NPHP3, NPHP4, NR2F2, NRAS, NSD1, NSDHL, ODAD1, ODAD2, ODAD3, OFD1, PEX1, PEX13, PHGDH, PITX2, PKD1, PKD2, PLOD1, PQBP1, PTEN, PTPN11, RAB23, RAD21, RAF1, RAI1, RBM10, RBM8A, RIT1, ROR2, RPGRIP1L, RPL11, RPL35A, RPL5, RPS10, RPS17, RPS19, RPS24, RPS26, RPS7, RSPH4A, RSPH9, SALL1, SEMA3E, SETBP1, SF3B4, SH3PXD2B, SHH, SHOC2, SKI, SMAD3, SMAD4, SMARCA4, SMARCB1, SMARCE1, SMC3, SMS, SOS1, SOX2, SOX9, STAMBP, STRA6, TAB2, TBX1, TBX20, TBX3, TBX5, TCOF1, TFAP2B, TGFBR1, TGFBR2, TLL1, TRIM32, TSC1, TSC2, TTC21B, TTC8, TWIST1, UBR1, WDR19, WDR35, ZEB2, ZFPM2, ZIC3
Column: NIHMS1597372-supplement-1.xlsx-S5_CHD_gene_lists-Unnamed_1
Caption: extra-cardiac anomalies; 452 with isolated heart malformations and unaffected parents enrolled by the PCGC (**Supplementary Table 1a**)

Genes (608): AARS2, ABHD5, ABL1, ACADVL, ACKR3, ACTN4, ACVR1, ACVR2B, ACVRL1, ADAM17, ADAM19, ADAMTS3, ADAMTS6, ADAMTS9, ADH5, ADM, ADRA1B, AFDN, AGTR2, AIP, AKAP12, ALDH1A2, ALG13, AMN, ANKS6, AP2B1, APC, AR, ARID1A, ARID2, ARSB, ATE1, ATG16L1, ATMIN, ATP11A, ATP2A2, AXIN1, AXIN2, B9D1, BAZ1B, BCOR, BICC1, BMP10, BMP2, BMP4, BMPR1A, BMPR2, BNIP3L, BRAF, BTC, C2CD3, CALR, CAMSAP3, CAPN1, CAPNS1, CAPZA2, CASP8, CAST, CASZ1, CAV3, CBX6, CC2D2A, CCDC39, CCM2, CCN1, CCP110, CDH2, CDH5, CENPF, CEP290, CERT1, CFC1, CHD7, CHMP5, CHRD, CHST11, CHTOP, CIB2, CIMAP3, CIRSR, CITED2, CLEC4E, CLU, CMIP, CNTRL, COG6, COL18A1, COL1A1, COL2A1, CPLANE2, CRB2, CREBBP, CRK, CRKL, CSNK2A1, CSRP3, CTBP2, CTNNA3, CTNNB1, CXADR, CXCL12, CXCR4, CYFIP2, CYP26A1, CYP51A1, DAAM1, DAND5, DAW1, DCHS1, DCTN5, DDX11, DDX3X, DES, DGCR8, DHRS3, DHX35, DICER1, DISP1, DLC1, DLL1, DLL4, DNAAF2, DNAAF3, DNAAF4, DNAH11, DNAH5, DNASE1L2, DNM2, DNMT3B, DOCK1, DRC1, DSP, DUSP8, DVL2, DVL3, DYNC2H1, DYNC2LI1, DYNLL1, ECE1, EDN1, EDNRA, EFNA1, EFNB2, EGFR, EGLN1, EGR2, EHMT1, ELP1, ENG, EP300, EPHA3, EPHB4, EPO, EPOR, ERBB2, ERBB3, ERMP1, EVL, EYA1, F2R, FAT4, FBLN1, FBN1, FDX1, FES, FGF10, FGF16, FGF8, FGFR1, FGFR2, FGFRL1, FIG4, FKBP1A, FKBP1B, FLNA, FLRT3, FN1, FOXC1, FOXC2, FOXD3, FOXH1, FOXJ1, FOXM1, FOXP1, FOXP4, FRAS1, FREM2, FRS2, FSTL1, FURIN, FUZ, GAB1, GAS2L2, GATA4, GATA5, GATA6, GBE1, GBX2, GDF1, GJA1, GJA5, GJC1, GLDC, GNAQ, GNG5, GPC3, GREB1, GRHL2, GTF2I, GTF2IRD1, GYS1, HACE1, HAND1, HAND2, HAS2, HBEGF, HDAC2, HDAC7, HECTD1, HEG1, HEXIM1, HEY2, HGS, HHEX, HIC2, HIF1A, HIRA, HM13, HOPX, HOXA1, HOXA3, HOXB4, HOXB7, HPRT1, HSD17B7, HSPG2, HTR2B, IDUA, IFT122, IFT140, IFT172, IFT25, IFT27, IFT38, IFT46, IFT57, IFT74, IFT88, IGF2, IGF2R, IGHMBP2, IL18, IL6, IL6ST, INTU, INVS, ISL1, ITGB1, ITGB8, JAG1, JARID2, JMJD6, JUN, JUND, JUP, KAT6A, KCNH2, KCNN4, KCTD10, KDM2A, KDM4A, KDM6A, KDR, KIDINS220, KIF3A, KIF3B, KIF7, KIFAP3, KL, KLF3, KLF5, KMT2B, KMT2D, KRAS, KRIT1, LAMA5, LATS2, LBX1, LDB1, LDB3, LEFTY1, LEFTY2, LEPROTL1, LHX1, LIN28A, LMNA, LMOD2, LOXL2, LRP1, LRP2, LTBP1, LTBP4, LUZP1, LY6E, MAB21L2, MAP2K3, MAP2K5, MAP3K1, MAP3K3, MAPK1, MAPK14, MAPK7, MATR3, MBD4, MDM2, MECOM, MED1, MED12, MED24, MEF2C, MEGF8, MEIS1, MEIS2, MESP1, MESP2, MGAT1, MGRN1, MIB1, MIXL1, MKS1, MMP21, MOSPD3, MRTFB, MSTN, MUS81, MYBBP1A, MYBPC3, MYBPHL, MYCN, MYH10, MYH6, MYH7, MYL2, MYL7, MYLK3, NACA, NCKAP1, NCOR2, NCSTN, NDST1, NEK8, NF1, NFATC1, NGF, NIPBL, NKX2-5, NODAL, NOS2, NOS3, NOTCH1, NOTCH2, NPAT, NPRL3, NR1D2, NR2F2, NR6A1, NRP1, NSD2, NTF3, NTRK3, NXN, ODAD2, ODAD3, OPA3, OSR1, OTUD6B, OTUD7B, OTX2, OVOL2, PARD3, PARD3B, PARVA, PATZ1, PAX3, PAXIP1, PBRM1, PCDHA9, PCNT, PCSK5, PCSK6, PDE12, PDGFB, PDGFRA, PDGFRB, PDHA1, PDLIM7, PDPK1, PDPN, PDS5A, PDS5B, PDZK1, PEPD, PHC1, PIBF1, PIGV, PIK3C3, PIK3CG, PIKFYVE, PIP5K1C, PITX2, PKD1, PKD1L1, PKD2, PKP2, PLA2G4A, PLAGL1, PLCE1, PLEKHG5, PLIN5, PLRG1, PLVAP, PLXND1, PNN, PNPLA2, POFUT1, POGLUT1, POLB, POR, POSTN, PPARG, PPARGC1A, PPP1R13L, PPP2R5C, PRDM1, PRDM16, PRDM4, PRICKLE1, PRKAR1A, PRKCI, PRKD1, PROX1, PRRC2B, PSEN1, PSKH1, PSPH, PTCD2, PTEN, PTK2, PTK7, PTPN11, PTPRB, PTPRJ, PXN, QKI, QRICH1, QSOX1, RAC1, RAD9A, RAF1, RALA, RAMP2, RB1CC1, RBL2, RBM20, RBP4, RBPJ, RDH10, RERE, RFX3, RHEB, RIPPLY3, RNF4, ROBO1, ROR2, RPGRIP1L, RPS6KA2, RSPO3, RTEL1, RTTN, RXRA, RYR1, RYR2, SALL4, SAP130, SC5D, SCN5A, SCN8A, SEC24B, SEMA3C, SEMA3D, SENP2, SETD5, SGCD, SGCG, SGSH, SH3PXD2A, SH3PXD2B, SHC1, SHH, SHOC2, SIRT1, SLC20A2, SLC39A4, SLC5A7, SLC6A4, SLC8A1, SLIT2, SLIT3, SMAD2, SMAD4, SMAD5, SMAD6, SMAD7, SMARCA4, SMG1, SMG9, SMO, SMYD1, SNAI1, SNAI2, SNX17, SOD2, SOS1, SOX11, SOX4, SOX9, SPRY2, SPTBN1, SRF, SRSF10, SSR1, SSR2, SUFU, SYT1, TAB1, TAX1BP1, TBC1D32, TBX1, TBX2, TBX20, TBX3, TBX5, TBX6, TBXT, TCF7L1, TCF7L2, TCTN2, TDG, TEAD1, TENT5C, TFAP2A, TFB1M, TGFB2, TGFBR2, TGFBR3, TH, THBS1, TIE1, TIMP3, TIMP4, TLL1, TLR2, TMED2, TMEM67, TMOD1, TNF, TNNT2, TP53, TRAF6, TRAPPC10, TRIM45, TRIM54, TRIP11, TSC2, TTBK2, TTN, TXNIP, UBR4, USP9X, VAC14, VANGL2, VCAM1, VCAN, VCL, VDR, VEGFA, VEGFB, VHL, WASF2, WDPCP, WDR1, WDR35, WDR62, WNT5A, WRN, WT1, XIAP, XIRP2, XPNPEP1, YWHAE, YWHAQ, ZBTB14, ZFPM1, ZFPM2, ZIC3, ZMIZ1, ZNF568, ZSCAN10
Column: NIHMS1597372-supplement-1.xlsx-S5_CHD_gene_lists-Unnamed_2
Caption: extra-cardiac anomalies; 452 with isolated heart malformations and unaffected parents enrolled by the PCGC (**Supplementary Table 1a**)

Genes (591): ABRAXAS1, ACTB, ACTL6A, ACTL6B, ACTR6, ACTR8, AEBP2, AICDA, ANP32E, APBB1, APOBEC1, ARID1A, ARID1B, ARID2, ARID4A, ARID4B, ARID5A, ARRB1, ASF1A, ASF1B, ASH1L, ASH2L, ASXL1, ASXL2, ATF2, ATM, ATRX, ATXN7, ATXN7L3, AURKA, AURKB, AURKC, BABAM1, BABAM2, BACC1, BAG6, BAHCC1, BAHD1, BANP, BAP1, BAZ1A, BAZ1B, BAZ2A, BCOR, BCORL1, BMI1, BPTF, BRCA1, BRCA2, BRCC3, BRD1, BRD2, BRD3, BRD4, BRD7, BRD8, BRD9, BRDT, BRMS1, BRMS1L, BRPF1, BRPF3, BUD23, CABIN1, CAMK2D, CARM1, CBX2, CBX3, CBX4, CBX6, CBX7, CBX8, CCNB1, CDC73, CDK1, CDK2, CDK9, CDKN2A, CDY1, CDY1B, CDY2A, CDY2B, CDYL, CECR2, CENPA, CENPC, CENPH, CENPI, CENPK, CENPL, CENPM, CENPN, CENPO, CENPP, CENPQ, CENPT, CENPU, CENPV, CENPW, CHD1, CHD1L, CHD2, CHD3, CHD4, CHD5, CHD6, CHD7, CHD8, CHD9, CHEK1, CHRAC1, CLOCK, COPRS, CPA4, CREBBP, CRTC2, CTBP1, CTCF, CTCFL, CTNNB1, CTR9, CUL4B, CXXC1, DAPK3, DAXX, DCAF1, DDB1, DDB2, DEK, DMAP1, DMRTC2, DNAAF10, DNAJC2, DNMT1, DNMT3A, DNMT3B, DOT1L, DPF3, DPPA2, DPPA3, DPY30, DR1, DTX3L, EDF1, EED, EHMT1, EHMT2, EID1, ELK4, ELP3, ELP4, EMSY, ENY2, EP300, EP400, EPC1, EPC2, ESR1, EYA1, EYA2, EYA3, EYA4, EZH1, EZH2, FBL, FLCN, FOXA1, FOXA2, FOXA3, FOXP3, FSHR, GATA2, GATA3, GATAD2B, GCG, GFI1B, GTF3C4, H1-5, H2BC1, H4C1, H4C11, H4C12, H4C13, H4C14, H4C15, H4C16, H4C2, H4C3, H4C4, H4C5, H4C6, H4C8, H4C9, HASPIN, HAT1, HCFC1, HDAC1, HDAC10, HDAC11, HDAC2, HDAC3, HDAC4, HDAC5, HDAC6, HDAC7, HDAC8, HDAC9, HELLS, HIPK4, HIRA, HJURP, HLCS, HLTF, HMG20A, HMG20B, HMGA1, HMGA2, HMGB1, HMGB2, HMGB3, HMGB4, HMGN3, HMGN5, HMGXB4, HNF1A, HNRNPC, HOPX, HR, HSF4, HUWE1, IKZF1, IL1B, ING1, ING2, ING3, ING4, ING5, INO80, INO80B, INO80C, IRF4, ITGB3BP, IWS1, JADE1, JADE2, JADE3, JAK2, JARID2, JDP2, JMJD1C, JMJD6, KANSL1, KANSL2, KANSL3, KAT2A, KAT2B, KAT5, KAT6A, KAT6B, KAT7, KAT8, KDM1A, KDM1B, KDM2A, KDM2B, KDM3A, KDM3B, KDM4A, KDM4B, KDM4C, KDM4D, KDM4E, KDM5A, KDM5B, KDM5C, KDM5D, KDM6A, KDM6B, KDM7A, KDM8, KLF1, KMT2A, KMT2B, KMT2C, KMT2D, KMT2E, KMT5A, KMT5B, KMT5C, KNL1, L3MBTL1, L3MBTL2, L3MBTL3, L3MBTL4, LDB1, LEF1, LEO1, LIF, LOXL2, LPIN1, LRWD1, MACROH2A1, MACROH2A2, MAP3K12, MAP3K7, MAPK3, MAPK8, MBD2, MBD3, MBIP, MBTD1, MCRS1, MEAF6, MECP2, MED24, MEIOSIN, MEN1, METTL8, MIS18A, MIS18BP1, MORF4L1, MORF4L2, MRGBP, MSL1, MSL2, MSL3, MT3, MTA2, MTF2, MUC1, MYB, MYC, MYOCD, MYOD1, MYSM1, NAA50, NAA60, NACC2, NAP1L2, NASP, NCOA1, NCOA2, NCOA3, NCOR1, NEK11, NIPBL, NOC2L, NOS1, NPM1, NPM2, NR3C1, NSD1, NSD2, NSD3, OGA, OGT, OIP5, OTUB1, PADI2, PADI4, PAF1, PAX5, PAX7, PAXBP1, PAXIP1, PBRM1, PCGF1, PCGF2, PER1, PER2, PHB1, PHC1, PHF1, PHF13, PHF19, PHF2, PHF20, PHF21A, PHF8, PIM3, PKN1, PML, POGZ, POLE3, POLE4, POU5F1, PPARGC1A, PPM1F, PPP5C, PRDM13, PRDM14, PRDM2, PRDM5, PRDM6, PRDM7, PRDM8, PRDM9, PRKAA1, PRKAA2, PRKCA, PRKCB, PRKD1, PRKD2, PRMT1, PRMT2, PRMT3, PRMT5, PRMT6, PRMT7, PRMT8, PSME4, PYGO2, RAG1, RAG2, RB1, RBBP4, RBBP5, RBBP7, RBL1, RBL2, RBM14, RCBTB1, RCOR1, RERE, REST, RING1, RIOX1, RNF168, RNF2, RNF20, RNF40, RNF8, RPS6KA4, RPS6KA5, RRP8, RSF1, RTF1, RUVBL1, RUVBL2, RYBP, SALL1, SAP130, SATB1, SATB2, SCMH1, SET, SETD1A, SETD1B, SETD2, SETD3, SETD7, SETDB1, SETDB2, SETMAR, SFMBT1, SFPQ, SGF29, SIN3A, SIN3B, SIRT1, SIRT2, SIRT3, SIRT6, SIRT7, SKI, SKIC8, SKP1, SMAD4, SMARCA1, SMARCA2, SMARCA4, SMARCA5, SMARCAD1, SMARCAL1, SMARCB1, SMARCC1, SMARCC2, SMARCD1, SMARCD2, SMARCD3, SMARCE1, SMYD1, SMYD2, SMYD3, SNAI2, SNCA, SNW1, SOX9, SP100, SP110, SP140, SP140L, SPI1, SPIN1, SRCAP, SREBF1, SS18L1, SSRP1, SUDS3, SUPT3H, SUPT4H1, SUPT5H, SUPT6H, SUPT7L, SUV39H1, SUV39H2, SUZ12, SYCP3, TADA1, TADA2A, TADA2B, TADA3, TAF1, TAF10, TAF12, TAF1L, TAF5, TAF5L, TAF6L, TAF7, TAF9, TBL1X, TBL1XR1, TBL1Y, TCF3, TDG, TDRD3, TERF1, TERF2, TET1, TET2, TET3, TFAM, TGFB1, TLK1, TLK2, TNP1, TNRC18, TOP1, TOP1MT, TOX, TOX2, TOX3, TOX4, TP53, TP63, TPR, TRIM16, TRIM37, TRIP12, TRPS1, TRRAP, TSPYL2, TTF1, TWIST1, UBE2A, UBE2B, UBE2E1, UBE2N, UBE2U, UBN1, UBR2, UBR5, UBTF, UCN, UHRF1, UHRF2, UIMC1, USP15, USP16, USP17L2, USP21, USP22, USP3, USP49, USP51, USP7, UTP3, UTY, VEGFA, VPS72, VRK1, WAC, WBP2, WDR5, WDR82, YEATS2, YEATS4, ZMYND11, ZNF335, ZNHIT1
Column: NIHMS1597372-supplement-1.xlsx-S5_CHD_gene_lists-Unnamed_3
Caption: extra-cardiac anomalies; 452 with isolated heart malformations and unaffected parents enrolled by the PCGC (**Supplementary Table 1a**)

Genes (353): ADCY3, ADGRV1, AHI1, AK7, AK8, ALMS1, ANKS6, ARF4, ARL13B, ARL3, ARL6, ASAP1, ATXN10, B9D1, B9D2, BBS1, BBS10, BBS12, BBS2, BBS4, BBS5, BBS7, BBS9, C2CD3, CBY1, CC2D2A, CCDC28B, CCDC39, CCDC40, CCDC63, CCP110, CDH23, CEP104, CEP135, CEP164, CEP20, CEP250, CEP290, CEP41, CEP72, CEP83, CEP89, CEP97, CETN1, CETN2, CETN3, CFAP100, CFAP221, CFAP410, CFAP418, CFAP61, CIMAP3, CLDN2, CNGA2, CNGA4, CNGB1, CNTRL, CPAP, CPLANE1, CRB3, CROCC, CTNNB1, DAW1, DCDC2, DISC1, DNAAF1, DNAAF11, DNAAF19, DNAAF2, DNAAF3, DNAAF4, DNAAF5, DNAH1, DNAH10, DNAH11, DNAH12, DNAH14, DNAH17, DNAH2, DNAH3, DNAH5, DNAH6, DNAH7, DNAH8, DNAH9, DNAI1, DNAI2, DNAI3, DNAI4, DNAI7, DNAJB1, DNAJB13, DNAL1, DNAL4, DNALI1, DPCD, DPYSL2, DRC1, DRC2, DRC3, DRC4, DRC5, DRC7, DRD1, DRD2, DRD5, DVL1, DYNC2H1, DYNC2I1, DYNLL2, DYNLRB1, DYNLRB2, DYNLT1, DYNLT2, DYNLT3, EFHC1, EVC, EVC2, EXOC3, EXOC4, EXOC5, EXOC6, EXOC6B, FAM161A, FBF1, FLNA, FOXJ1, FUZ, GLI1, GLI2, GLI3, GLIS2, GPR161, GSK3B, HAP1, HNF1B, HSPA8, HTR6, HTT, HYDIN, HYLS1, IFT122, IFT140, IFT172, IFT20, IFT22, IFT25, IFT27, IFT38, IFT43, IFT46, IFT52, IFT54, IFT56, IFT57, IFT70A, IFT74, IFT80, IFT81, IFT88, INPP5E, INTU, INVS, IQCB1, JADE1, KIF17, KIF19, KIF24, KIF27, KIF3A, KIF3B, KIF3C, KIF7, LCA5, LOX, LRP2, LRRC56, LZTFL1, MAK, MAL, MAPRE1, MCHR1, MKKS, MKS1, MLF1, MNS1, MYH10, MYO15A, MYO7A, NEK1, NEK2, NEK4, NEK8, NGFR, NIN, NINL, NME5, NME7, NME8, NOTO, NPHP1, NPHP3, NPHP4, NUP214, NUP35, NUP37, NUP62, NUP93, OCRL, ODAD1, ODAD2, ODF2, OFD1, ORC1, PACRG, PAFAH1B1, PARD3, PARD6A, PCARE, PCDH15, PCM1, PDE2A, PDE6D, PDZD7, PIBF1, PIH1D1, PKD1, PKD1L1, PKD2, PKHD1, PLK1, POC1A, POMK, PPIL6, PSKH1, PTCH1, PTPDC1, RAB11A, RAB11FIP3, RAB17, RAB23, RAB3IP, RAB8A, RAN, RANBP1, RFX3, RILPL1, RILPL2, RNF20, ROPN1L, RP1, RP2, RPGR, RPGRIP1, RPGRIP1L, RSPH1, RSPH10B, RSPH14, RSPH3, RSPH4A, RSPH6A, RSPH9, RTTN, SASS6, SAXO6, SCLT1, SDCCAG8, SEPTIN7, SHH, SLC47A2, SMO, SNAP25, SNX10, SPA17, SPAG1, SPAG16, SPAG17, SPAG6, SPATA7, SPEF2, SSNA1, SSTR3, STIL, STK36, STK38L, STOML3, STX3, SUFU, SUPT5H, SYNE2, TBC1D30, TBC1D32, TBC1D7, TBX6, TCTN1, TCTN2, TCTN3, TEKT2, TEKT4, TEKT5, TMEM138, TMEM216, TMEM231, TMEM237, TMEM67, TNPO1, TOPORS, TPPP2, TRAPPC10, TRAPPC3, TRAPPC9, TRIM32, TRIP11, TTBK2, TTC12, TTC21B, TTC28, TTC29, TTC8, TTK, TTLL3, TTLL6, TTLL9, TUBA1A, TUBA1C, TUBA4A, TUBB2A, TUBB2B, TUBB3, TUBE1, TUBGCP2, TUBGCP3, TUBGCP4, TUBGCP5, TUBGCP6, TULP1, TULP3, ULK4, USH1C, USH1G, USH2A, VDAC3, VHL, WDPCP, WDR19, WDR35, WDR5, WHRN, WWTR1, XPNPEP3, ZMYND10, ZMYND12, ZNF423
Column: NIHMS1597372-supplement-1.xlsx-S5_CHD_gene_lists-Unnamed_4
Caption: extra-cardiac anomalies; 452 with isolated heart malformations and unaffected parents enrolled by the PCGC (**Supplementary Table 1a**)

Genes (81): ABCC3, ACTB, AHNAK, AKAP12, ANK3, BRAF, CACNA1A, CACNA1C, CAD, CCNT2, CDK13, CHD4, CHD7, CLUH, CORIN, CRAMP1, CTNNB1, CYP21A2, DGUOK, DSCAML1, DTNA, EEPD1, ELN, FBN1, FBN3, FLT4, FOXC2, FRYL, GANAB, GATA4, GATA6, GPBAR1, ITSN2, JAG1, KDM5A, KDM5B, KMT2A, KMT2C, KMT2D, KRT13, LHX2, LRP1, LRP1B, LZTR1, MINK1, MYH6, MYO7B, MYO9B, MYRF, NAA15, NALCN, NGFR, NOTCH1, NR6A1, NSD1, NSD2, POGZ, PPL, PPP1R12A, PRRC2B, PTEN, PTPN11, PYGL, RABGAP1L, RAF1, RBFOX2, RIT1, RPL5, RYR2, RYR3, SAMD11, SCN10A, SETD5, SLC22A10, SMAD2, SOS1, TBX5, TSC1, U2SURP, WASHC5, ZEB2
Column: NIHMS1597372-supplement-1.xlsx-S5_CHD_gene_lists-Unnamed_5
Caption: extra-cardiac anomalies; 452 with isolated heart malformations and unaffected parents enrolled by the PCGC (**Supplementary Table 1a**)

Genes (18): BCOR, CACNA1C, DYNC2I1, ECE1, GATA4, MAP2K2, MED13L, OFD1, RAI1, ROR2, SEMA3E, SH3PXD2B, SMARCA4, SOS1, STAMBP, TBX1, TSC2, UBR1
Column: NIHMS1597372-supplement-1.xlsx-S10_HeartENN_in_CHD_genes-Supplementary_Table_10_DNVs_near_known_human_CHD_genes_with_HeartENN_score_0_1
Caption: extra-cardiac anomalies; 452 with isolated heart malformations and unaffected parents enrolled by the PCGC (**Supplementary Table 1a**)

Genes (20): ARAP1, ATE1, ATXN1, CDC42EP4, COL1A2, COQ8A, FILIP1, FNIP1, LRRTM2, MAPRE2, MARCHF3, MITF, NAB1, PSMA7, RPL29, SEMA4B, SEPTIN11, SORBS1, ST6GAL2, SUN1
Column: NIHMS1597372-supplement-1.xlsx-S14_Multi-gene-hit_DNVs-Unnamed_6
Caption: extra-cardiac anomalies; 452 with isolated heart malformations and unaffected parents enrolled by the PCGC (**Supplementary Table 1a**)

Genes (25): AGPAT3, ARHGAP12, ASXL2, BRD1, CCDC91, CPSF3, EHBP1, FNIP1, GIGYF2, HSPG2, JARID2, KLHDC4, MAN2B2, MAP4K4, MRTFA, NDUFAF5, NF1, SHOC2, SLC25A21, SOX5, TBCK, USP34, ZC3H18, ZC3HAV1, ZNRF3
Column: NIHMS1597372-supplement-1.xlsx-S16_Recurrent_genes-Supplementary_Table_16_Genes_with_multiple_DNVs_identified_through_either_transcriptional_or_post-transcriptional_approaches
Caption: extra-cardiac anomalies; 452 with isolated heart malformations and unaffected parents enrolled by the PCGC (**Supplementary Table 1a**)

Paper: PMC7415662
